Paper: PMC13018630
Gene lists read by software from the paper's tables and supplementary files (Rummagene). Names were converted to human gene symbols, whatever the organism studied; row order is not kept.

Column: 41598_2026_43060_MOESM4_ESM.xlsx-4_Kelley_vs_HSF1Base-Unnamed_1
Genes (98): ABCA1, ACSL3, AKIP1, ALDH3B1, AMACR, APOL6, ARMCX5, ATF3, ATG7, ATP5F1D, AZIN1, B4GALT1, BBLN, CALR, CAVIN3, CBS, CCDC85B, CCN1, CDC42EP1, CDC42EP3, CDK2AP2, CDKN1A, CEBPD, CFLAR, CHIC2, CHST2, CIRBP, CTSD, CXCL2, CXCL3, DDIT3, DYRK4, ECM2, EIF1, EIF2S2, EREG, FBXO4, FOSL2, GADD45A, GADD45B, H1-0, H1-10, H2AC18, H2AC6, H2BC21, HGS, ICAM1, IFIT2, IL32, IRF1, KLF2, KLF4, LRRC59, MICAL2, N4BP2L2, NFKB2, NGF, NUCB2, NUDT18, NUDT4, PDIA3, PHLDA3, PLEKHF2, PTX3, PVR, PXDC1, RALY, RBCK1, RCN1, RELB, RIOK3, RND3, RNF19B, RUSC2, SCAMP4, SDF2L1, SEC31A, SENP6, SERP1, SERPINH1, SHB, SIAH2, SLC35F6, SMAD1, SRP68, STC2, TGDS, TPRA1, TRIB3, TSC22D3, TUFT1, UNG, XAB2, XBP1, ZNF140, ZNF274, ZNHIT2, ZNRD2
